Paper: PMC4772441
Gene lists read by software from the paper's tables and supplementary files (Rummagene). Names were converted to human gene symbols, whatever the organism studied; row order is not kept.

Column: 12891_2016_966_MOESM2_ESM.xlsx-Tabelle1-gene
Genes (10): ALPL BGLAP BMP2 CDH11 COL1A1 DKK1 GAPDH IGF2 IGFBP2 RUNX2
